Paper: PMC9092002
Source: Rummagene, which extracts columns of genes from supplementary tables. Genes are given as human symbols even where the study used another organism, and not in the table's order.

Column: CTM2-12-e869-s002.docx-2-Marker; CTM2-12-e869-s001.docx-2-Marker
Caption: they had been previously infected by the SARS‐CoV‐2 (Figure 1 and Supporting information Tables **S1**)  Supporting Information  Click here for additional data file
Genes (6): CCR7, CD28, CD4, CD8A, PTPRC, SELL
